Paper: PMC13743206
Source: Rummagene, which extracts columns of genes from supplementary tables. Genes are given as human symbols even where the study used another organism, and not in the table's order.

Column: tcr-15-10-773-supplementary.pdf-1-BEX-associated
Genes (8): CD38, CD70, CD72, CD86, CXCR3, CXCR4, FCRL4, LAIR1

Column: tcr-15-10-773-supplementary.pdf-1-Gene
Genes (14): CD38, CD70, CD72, CD86, CXCR3, CXCR4, FAS, FCGR2B, FCRL4, ITGAX, LAIR1, LILRB1, PDCD1, SIGLEC6

Column: tcr-15-10-773-supplementary.pdf-2-CXCR5_1
Genes (7): CCR6, CCR7, CD22, IL2RA, LILRB1, SELL, TNFRSF13C

Column: tcr-15-10-773-supplementary.pdf-4-DNASE2B_AIM2
Genes (9): ADRB2, AGRP, CCL25, HBEGF, KCNJ10, NLRC4, PTCRA, SLC2A5, STX11

Column: tcr-15-10-773-supplementary.pdf-5-HBEGF
Genes (13): ADRB2, DERL3, DNASE2B, FPR2, GPD1, HBEGF, IL7R, MRC1, NLRC4, OLR1, PTCRA, SIRPB1, SPN

Column: tcr-15-10-773-supplementary.pdf-8-FPR2_CFD
Genes (11): ADRB2, AGRP, CCL25, GPD1, HBEGF, IL7R, KCNJ10, NLRC4, PTCRA, SLC2A5, STX11

Column: tcr-15-10-773-supplementary.pdf-9-HBEGF
Genes (12): ADRB2, DERL3, DNASE2B, FPR2, HBEGF, IL7R, MRC1, NLRC4, OLR1, PTCRA, SIRPB1, SPN
